Paper: PMC2884165
Source: Rummagene, which extracts columns of genes from supplementary tables. Genes are given as human symbols even where the study used another organism, and not in the table's order.

Column: 1471-2172-11-21.nxml--Candidate_Reference_Genes
Caption: of the candidate normalization genes into account to evaluate the expression stability [12,18]. Table **3**  Normfinder analysisACTBPPIBGOLGA1PGK1CTBP1TMBIM4PPIASDHATBP*B2M*GAPDHUBC
Genes (13): ACTB B2M CTBP1 GAPDH GOLGA1 IL10 PGK1 PPIA PPIB SDHA TBP TMBIM4 UBC

Column: 1471-2172-11-21.nxml--Gene_name
Caption: of the candidate normalization genes into account to evaluate the expression stability [12,18]. Table **3**  Normfinder analysisACTBPPIBGOLGA1PGK1CTBP1TMBIM4PPIASDHATBP*B2M*GAPDHUBC
Genes (10): ACTB CTBP1 GAPDH GOLGA1 PGK1 PPIA PPIB SDHA TMBIM4 UBC

Column: 1471-2172-11-21-S1.XLS-Sheet1-Intra-_and_intergroup_variation_calculated_by_Normfinder
Caption: intergroup variation of the candidate normalization genes into account to evaluate the expression stability [**1**]  Additional file 1Intra- and intergroup variation calculated by Normfinder. The file shows the intra- and intergroup variation of each candidate reference gene as calculated by the program Normfinder. Group 1: Non-stimulated cells, group 2: LPS-stimulated cells  Click here for file
Genes (12): ACTB B2M CTBP1 GAPDH GOLGA1 PGK1 PPIA PPIB SDHA TBP TMBIM4 UBC
